Paper: PMC9710113 (part 1 of 2)
Source: Rummagene, which extracts columns of genes from supplementary tables. Genes are given as human symbols even where the study used another organism, and not in the table's order.

Column: 12864_2022_9020_MOESM3_ESM.xlsx-mDC-Gene
Caption: The variances and adjusted P-values of top variable genes are listed in Supplementary Table **3**  Additional file 3: Supplementary Table 3. The variances and adjusted P-values of top variable genes which were used for GRN inference
Genes (891): TRAPPC2L, DCSTAMP, HSD17B12, RPS12, ATP6V0C, ATP5MF, DPM2, SLC15A3, BTG1, CDKN1A, ZFP36, CCR1, COX7C, NDUFC2, PPP1CA, NDUFV3, ATP5ME, PSMA1, SDC4, RPL7A, ATP6V0D1, PDCD10, PRDX1, IDH3B, NDUFA12, GPR171, MRPL28, TFEC, SEC11C, UBB, GNG10, ATP5F1E, RPL36A, LIPA, RPS28, RPS19, CLIC4, NPTN, WDR1, EEF1B2, CNN2, COMMD6, TCF7L2, RPS29, PSENEN, SSU72, RPL21, RPL35, RAC2, HK2, UBA52, H1-0, ATP5MK, PSMB10, SPP1, SSR3, DUSP1, TCIRG1, RPL37, CLK1, SRP14, CYBA, SNX3, SDHB, RPL23A, SEC61G, SSR1, MED10, IGSF6, RPL34, CCL3, DAD1, ACTN1, RPLP0, RPS27A, MCUB, POMP, VPS29, SARNP, SLAMF7, VDAC3, ATP6AP1, IDH1, ATP6V1D, TMEM208, NAAA, SLC39A1, LAMP2, VIM, PSMB3, PGK1, EIF3I, FABP4, COX7B, NDUFA9, FCER1G, IL1B, BUD31, SLC3A2, CAPNS1, MRPL23, IAH1, IER3, ACTG1, HSPA8, S100A1, NDUFB3, S100A4, NEDD8, AP2S1, PPIA, RPS21, ANXA1, CSDE1, TMED2, ODC1, RPL17, LITAF, PRDX5, ERH, PPIB, ECE2, UBL3, ARPC5, EIF1, MRC1, LXN, SNX5, RPL3, NRAS, NIPSNAP3B, CAPG, NCK1, VAPA, MCRIP1, ALDOC, TGIF1, TWF1, RPS13, PTPRC, GABARAPL2, PCNA, SERINC1, TNFAIP2, UCP2, COXFA4, PLK2, MGST1, ATP6AP2, CCT2, ATP5F1B, POLDIP3, BOLA2, MSN, PSMA7, PGAM1, ENO1, CTNNB1, VPS28, ARF1, CD44, TRAPPC1, BCAP31, ETFA, FTH1, HSPA5, ERGIC3, EIF3M, PSMB1, RPL5, NDUFS7, RPL13, GNG5, NACA, SEC61B, MILR1, DHRS3, YPEL5, PSMB4, LILRB3, SNU13, PSMB5, RPS24, FKBP1A, TUBB, CFDP1, TMEM37, NDUFAB1, ATP5F1D, COMMD1, BLOC1S1, SLC25A5, TAPBP, H3-3A, RSU1, MTPN, UBE2D3, GOLGA7, NDUFB9, CSTB, NDUFB4, PMP22, COX6B1, CASP1, SLC25A4, SNRPG, TECR, AP2M1, PSME2, H2AZ2, TMBIM6, IL2RG, DDX5, CRIPT, MRPS18C, CD302, PRDX4, PLIN2, ARHGDIB, RAN, CALR, ATP5PO, DAZAP2, RHOA, YWHAE, RPS27, RPS3, MRPL55, POLR2E, CFP, CYBB, TSPAN31, PRDX2, NDUFB7, RPL37A, PSMB9, RPS18, TANK, ECH1, SSR4, ATP6V1F, KRTCAP2, GLRX, RNF149, TREM2, KGD4, RPS15, CD84, RBM39, LAMP1, MEA1, NAPSA, SRA1, PLA2G7, IL7R, PYCARD, SNRPD2, COX4I1, GDI2, VDAC2, SIDT2, RASGEF1B, RPL22L1, MYL6, NCF4, TXNDC17, UQCRQ, RPL26, SKAP2, BHLHE40, EIF3H, DEGS1, GGH, SSNA1, FDPS, NCF1, ACTB, CD274, PRR13, RPS20, HSPE1, SLC25A3, PLEK, FYRD1, PLP2, C1QB, HMGB1, PKM, TMEM59, ZWINT, EGR1, PGAP2, RPL27, DBI, CD74, SLC35B1, POLR2J, ALOX5AP, CNIH1, UFC1, CLEC4E, RACK1, CORO1A, CYB5A, RPL23, IFITM2, GUSB, CCNL1, ARPC4, EIF1AX, MSR1, COPS5, GLTP, PTTG1IP, NFKBIZ, NPM1, RPL35A, RPS3A, EIF5A, SSR2, C12orf57, PNP, GYG1, COX6A1, COX7A2L, TFG, PRDX3, ATP1B3, EEF1G, POLR2G, FKBP2, CWC15, COPS6, RNF181, TMSB10, PLD4, LAMTOR5, NFKBIA, UQCR11, PSME1, CTSD, NDUFA1, RPL24, SPCS1, RPL27A, MRPL18, TUBA1B, MORF4L2, LY6E, P4HB, PDIA6, SRP19, RHOG, HSP90AB1, NDUFA10, NOP10, ASS1, CHMP2A, SNRPE, MYL12B, COX8A, ATP5MG, IL1A, CSF2RB, SLAMF9, RAC1, CD53, CLTA, CD9, COX5A, COMMD4, RPS8, NAMPT, CCR2, RENBP, MRPL33, PSMA5, IMPACT, TYROBP, RPS17, MALT1, SELENOK, PLD3, TXN, PSMD14, PSMB6, ATOX1, CACYBP, DYNC1LI1, CFLAR, SLC2A6, ACOT9, TIMM23, HINT1, EVI2A, ACOT13, SDHD, MRPL42, JPT1, SON, MPC1, LSP1, NDUFB5, PDHB, CLIC1, CNDP2, SNAP23, BST2, PDIA3, BANF1, SERF2, IL1RN, MTCH2, SQSTM1, OSTF1, SIRPA, MED21, CD83, CLDND1, ECI2, CCT5, UQCR10, PSMB2, ATP5PB, NAXE, RPS5, ATP6V0B, SBDS, DAP, RNH1, SRGN, S100A13, PSMB7, TOMM5, CANX, LAMTOR3, NSMCE2, NDUFB2, ITM2B, RBM3, RNASE6, UQCRB, GOLT1B, NAA38, MSMO1, LGALS3, DYNLRB1, ACTR2, PRPF40A, GM2A, TAF9, IMMT, DPEP2, NDUFA13, DNAJC15, ACTR3, PPP2R5C, MRPL30, PCNP, SAR1B, ACLY, FABP5, SEPTIN7, S100A6, GNB1, SF3B5, TMEM50A, PRKCD, S100A10, PAIP2, EMC4, DPYSL2, CD63, NME2, S100A11, ID2, HPRT1, CD52, ITGB2, PDCD5, DSTN, TMA7, RPL30, PILRA, FIS1, OSTC, SUGT1, CLEC4D, LGMN, CD164, FCGR2B, SDCBP, GABARAP, SUMO1, ATP5IF1, CIB1, HMGN2, IFITM3, NRROS, SIN3B, CHMP5, MRPS21, MRPL36, RPS26, HSP90B1, PTMA, PSMA3, RPL19, NDUFA2, PABPC1, TSPAN3, MARCKS, NDUFV2, COX6C, COX17, CTSA, ARPC2, TRAM1, SNX10, STAT1, GTF2B, MDH1, CALM2, TSLIG1, PDZD11, HNRNPC, TUBA1C, MRFAP1, SNX6, RAB32, CTSB, LPL, SOD2, ARL8B, RPL15, ESD, AURKAIP1, BTF3, IER3IP1, PLAUR, RAB8B, TAGLN2, EEF1A1, TM2D2, SNRPB, CFL1, NDUFB11, IDH3G, NDUFS3, NAP1L1, HAT1, ERP29, OST4, NPC2, MFGE8, TBCB, SEC13, NDUFC1, TNF, MRPS33, TIMM8B, LEPROT, PSMB8, CST3, ROMO1, TMEM179B, RPL28, TMEM219, MGST3, IFI30, LCP1, MBNL1, HPCAL1, LILRB4, SUMO2, RPL14, CD36, BZW1, KLF6, EIF3K, CCDC12, PGD, MAP1LC3B, PSMA2, BLVRB, RPS25, TMED3, LGALS3BP, REXO2, NR2F6, ELOVL1, ANXA3, ATP5MC3, MRPL20, EIF3E, CD47, RPL10A, ZFAND6, ATP6V1E1, LGALS1, TNFAIP3, SHISA5, TMEM14C, MDM2, NFE2L2, PDCD6, RPS9, KPNA2, RNF7, UQCRC1, RPL6, RPL11, CORO1B, TPM3, ISCA2, NDUFA8, LAPTM5, CAPZA2, CD48, NDUFB8, LGALS9, NDUFS6, IQGAP1, STMN1, ATP5MC1, CCL17, RPS6, LSM7, TP53, CREG1, COPZ1, TPT1, HERPUD1, FAU, RPS7, TSPO, RPL18A, PSMC5, ANXA5, AIF1, PSMA4, RPL36AL, CYTIP, MTHFS, VAMP8, ETFB, PFDN5, PRELID1, CALM1, HSBP1, CDK2AP2, APRT, RPS11, CIAO2A, CXCL2, TMBIM4, SEC61A1, ELP5, ATP5PD, PSMA6, RPL7, RPL4, CRIP1, TMSB4X, CBX3, PIN4, POLD4, GPX1, YWHAZ, ATP6V0E1, SAMHD1, SEPTIN11, UQCRFS1, WASHC3, SRI, SH3BGRL, EDF1, GMFG, TIMM17A, GSTO1, SNX2, COMMD3, ASAH1, RPL12, DNAJC8, RGS10, NINJ1, PSAP, YWHAQ, TALDO1, ATP6V0D2, HBP1, CKS1B, CUTA, COPS9, CISH, PTP4A1, CCRL2, TBCA, CNBP, DPY30, ATP5F1C, NDUFA6, RPL41, TPI1, CCT8, RPL38, RPLP1, RPL8, GPX4, RNASEK, ELOB, TUBB6, RPL10, CXCL16, RGS1, ANXA4, OAZ1, HIGD2A, RAP1B, CTSH, EMC2, BTG2, H3-3B, RPL36, IRF5, GRN, ARL6IP1, EMB, PSMD8, MRPL27, CCT4, DOK2, P2RY14, TES, NDUFS5, ATP5MC2, TRAPPC4, IRF1, ALAS1, NHP2, STARD3NL, UBC, INSL6, CTSZ, GLIPR1, POLR1D, LY86, GADD45B, BLVRA, SAT1, NDUFB10, PTS, SNRPD1, CD81, NXF1, RBM7, NDUFS8, RILPL2, CTSL, UBE2L6, ATP5PF, LAMTOR2, APLP2, SLC7A11, RPL32, GNGT2, ABCG1, UQCRH, RPS27L, TOMM22, ARF4, GPNMB, CAPZA1, MDH2, SGK1, MPEG1, TLR2, CLEC7A, IFRD1, FCF1, MMP12, TPM4, TNFSF9, ANXA2, HEXA, CKS2, CD24, COX5B, POLR2K, CD14, LSM3, IL1R2, PTGES3, PLBD1, PSMC6, TNFRSF1B, CLEC6A, SH3BGRL3, VPS25, RPL39, RPS10, CHCHD2, PTP4A2, MORF4L1, EEF1AKMT1, ATP6V1G1, HNRNPA2B1, VMP1, SELENOW, HMOX2, ATP5F1A, SPCS3, GSTM1, SRSF2, CXCL1, COX7A2, SEC11A, GHITM, CAPZB, SP100, ATF3, SPAG7, RASSF4, RPS16, B2M, TMEM128, DNAJC19, GSTP1, YWHAH, NDUFB6, MRPS16, MIF, NDUFA7, RANBP1, RPSA, NDUFA5, PEBP1, COA3, PRDX6, CD68, LAT2, SDF2, CTSC, HNRNPF, NME1, AK2, ATP6V1C1, TNIP3, CCL4, CKLF, TIMM10, NAA20, MRPS18A, PDPN, FXYD5, EMP3, ATP6V1B2, RNF13, PSMC4, RPS14, CSNK2B, ZYX, PSMD6, SOD1, POLR2F, M6PR, NFKB1, LDHA, RPL9, CDC42, TREX1, SUCLG1, GUK1, HNRNPK, SELENOF, SNRNP25, CD200R1, CETN3, CTSS, RPLP2, SUPT4H1, PFN1, PARK7, SLIRP, CHURC1, TXN2, CHCHD1, LRPAP1, ALDOA, F10

Column: 12864_2022_9020_MOESM3_ESM.xlsx-mHSC-E-Gene
Genes (937): RNF13, MOGS, TFG, TCIRG1, TNFAIP2, ITFG1, COA5, IKZF2, AQP1, HEBP1, UCKL1, PRPF4, SLC31A1, STAP1, THUMPD3, SPIRE1, UNK, WDR6, NUSAP1, ITIH5, BID, EPDR1, PDCL, APEH, RAD21, PTDSS1, TIMM29, VKORC1L1, SPHK1, METAP1, LRRC8C, LCP2, SMC2, PLCG2, NUDT19, RAB37, CENPK, CNOT10, FOXRED1, CTSC, PPIL4, TARS1, CTSO, HEMGN, STARD7, WDR55, ALDH9A1, RANGAP1, XPC, SLC7A4, FLOT2, EDC3, MTFR1, ICE1, ESYT2, TRMT11, MSH6, STAT3, H1-0, PWWP3A, E2F4, PSEN2, ADGRG3, LAP3, FAR1, STOM, HARS2, TBCD, DNAJC11, TOR3A, TRIM59, PDK3, NEURL3, MGST3, LPCAT1, COPG1, NIT1, STXBP1, AQP9, NAMPT, UHRF1, SGO1, UBE2C, TUBGCP2, ALG11, KLHL6, TACC3, MBTPS1, MAU2, E2F8, ZDHHC6, COL5A1, UBR1, RGS19, GCNT2, GMCL1, FOS, RASSF5, ADK, XAB2, AURKB, DCAF11, TOLLIP, NGLY1, ZDHHC13, HSD3B7, WDR73, IARS1, TREML2, HACD3, PAK1, CERS5, CSAD, SLC43A3, ZYX, CEPT1, BAG2, WDHD1, LY6S, PMPCA, PPP2R1B, IL15, ELMO1, SERPINB9, F11R, TMEM164, DDHD2, GUSB, OSTM1, ABCB4, SEC23IP, VPS33A, DENND10, NDC1, PREP, IFI44, UNC93B1, SLC41A3, HAGH, EFTUD2, MAPKAPK3, TGM2, INTS8, ARHGEF6, CD55, GTF2H1, NUBP2, HOXA9, ALDH1A1, GPR171, VPS11, LYRM4, MED22, NAA50, TCF12, GYG1, FADS1, VILL, TFRC, RDH11, UTP4, PJA2, PPOX, UGCG, RCC1, SIGIRR, TLCD4, HAUS2, PITPNB, SPRYD4, SLC20A1, TMEM109, COQ8A, SDHAF2, KLHL24, DDX20, IDH3A, FKBP1A, GYPC, ST3GAL5, FASTKD2, PML, MTAP, PROCR, MARCHF5, MEMO1, ELAC2, POLE3, EIF2B1, MFSD2B, PLAA, NUF2, TSPAN33, GMFB, HARS1, RFC4, KEL, RRM1, ESAM, FZR1, ATL2, UBAC1, PLA2G12A, HERC4, SMIM1, WDSUB1, ZFP36, TIPIN, HNRNPLL, TPP1, L2HGDH, SLC30A5, ERMAP, NFKBIA, MRM1, HACL2, YOD1, NT5DC1, NCAPG2, RARS1, RNF213, SLA, ISYNA1, TANGO2, EXOC2, STT3B, VPS16, DECR1, SMIM15, FARSB, P2RX4, GMPR, GSTM1, PITRM1, PLD3, MIS12, GMNN, RHOF, TMEM176B, MYCN, TFR2, NDE1, IFITM1, AURKA, EIF1AD, XPNPEP1, PIK3C3, CASP2, JPT2, TAPT1, EBI3, RGS2, EMILIN1, DRAM2, STXBP3, ANXA1, ARHGAP15, MFGE8, NPTN, XPR1, POLD1, CHMP3, NOP2, ME2, COLGALT1, NR1I3, AMPD3, GRN, ARMC8, MAP4K2, MAVS, CDCA8, ADO, CLCN4, SLC40A1, MTREX, FNTA, GSTM5, MTHFD1, FECH, PLCB2, IL21R, ARHGAP4, NEDD1, KIF22, ACSS1, CCNB2, NAGA, EMILIN2, LONP1, USP37, CD93, DCK, TSPAN14, TIE1, CRK, LEPROT, NUDT4, AFG3L2, GSKIP, MYL10, ARL6IP6, RGCC, MYO1G, KIDINS220, ENPP4, MTMR6, SNX10, USP4, HEXA, ATP6V1A, VPS33B, ABL1, ANAPC4, ATP6AP2, UBXN2B, GTF2F1, ERLIN2, GNG11, CERS4, AP1B1, KLHL23, TMX1, GNA13, CCNE1, TSPO2, NXPE2, SPNS2, MYCT1, DPH2, TRMT6, PDZK1IP1, GNB4, LMNA, NUDCD3, SLC66A2, CKAP2, METTL27, PRC1, TWSG1, MINPP1, UBA3, RHD, CKAP2L, ACSS2, ANKRD27, DUS1L, FIGNL1, BAP1, NIF3L1, NCAPG, GLIPR2, TMEM97, TVP23B, STING1, TSPAN3, DCAF13, CRBN, RASAL3, RCSD1, GPR180, KLHL22, METAP1D, CTPS1, TMX3, NAPSA, USP25, DENND1C, PWP2, PLXNC1, TMUB2, SP100, KRT18, MEF2C, PLIN2, GOLT1B, PRELID3B, MPL, ITGA6, PGLYRP2, CAST, MFN2, DPH6, CCNF, TCN2, CPT1A, CD82, CYB5R1, IL27RA, HSPH1, SESN1, MFSD1, ALKBH8, ABCD3, ADSS1, ATG16L1, HACD4, PRMT7, MMUT, BLVRB, POLR2B, ATP2A3, PPIC, PSMF1, FES, CCNG1, MAGED1, TK1, PTDSS2, UBA5, ALAD, DUSP1, ISG20, RNF145, TRIM47, SPTLC1, RNF115, ABHD16A, ELP2, LDAH, WDR45B, AAR2, WDR5, CUL2, E2F6, ICA1, NDOR1, TIMM50, COG6, RPRD1B, LRRC14, HDAC10, HPN, CKS1B, CDK1, IRF1, ACOX1, SPPL2B, PIP4K2A, PTPN12, PRKAR2B, SELENBP1, CEP70, PLK1, CDC45, CYTH3, MKI67, VWA5A, WLS, NECAP2, ADAMTS10, CLIC4, NUDCD1, MUC13, TMEM68, CEP43, CSTF2, LRRFIP1, SKAP2, DCPH1, SQLE, TMEM186, CPQ, NCAPH, CPOX, CAPN7, P2RY14, CDT1, HSPA4L, ATAD1, RHAG, ITSN1, TM7SF3, SPC25, PACC1, FBXW5, SEPTIN6, CSGALNACT2, PSMD5, ADD2, DNAJC5, SMIM5, NUP85, MCM2, NASP, RBPMS, COPB1, INPP5B, SUPT7L, CDC7, CUL4A, SLC44A2, TOM1L1, FCHSD2, CAD, HMMR, PACS1, CHCHD10, FTSJ3, ALDH18A1, CD9, NUDT9, PHAX, SEPTIN8, TERF2IP, ATP6AP1, UAP1L1, GYPA, PLPPR3, PCP4L1, HLF, TYMS, MIS18BP1, RMND5B, UBE2G2, AP1G2, UMPS, LCP1, ARAP1, LDHB, TCP11L2, TLK1, TOPORS, RNF139, ABTB1, NCLN, NAA35, ABCG2, RABGGTB, DPP8, TTLL12, EPSTI1, B3GALNT2, RABIF, SPPL2A, UBR7, NSD2, CLN5, ERCC8, CD74, SNAPC3, LAPTM4B, POLR1B, URB2, SCFD1, WDR75, TBC1D20, SLC22A3, CDC20, ATAD2, PCLAF, ANXA4, CENPE, ORC6, PLBD2, SLC6A6, GANAB, NARF, ORC2, PSMD6, CPT2, PEAR1, TIMCC, INKA1, PSEN1, UBASH3A, PNO1, MCTP1, GIMAP1, MAN2A2, CASP3, METTL8, CTTN, CALU, DIS3L2, YBX3, CTNNA1, ETF1, AHCYL1, PRKAB1, SLC30A6, THUMPD1, GATA2, GIMAP6, AK3, CDK19, GOLM1, UROS, CASP4, EXT2, RGS1, PSAT1, RIGI, ZZZ3, SHCBP1, VIM, TAF12, GALK2, ELOVL1, PRPS1, SMAD2, CD63, SLC66A3, RFC5, GOSR2, PHACTR2, IARS2, LSP1, GEMIN5, PWP1, KPNA3, ANGPT1, APLP2, TSC22D3, OPTN, UROD, FAM91A1, JUN, DYNLT3, ELP3, CNP, TMEM263, GATA1, FPGS, TIFA, DLST, STX2, XK, ODC1, CKAP5, SCARB1, SLC19A1, ST6GALNAC4, SNRNP200, LIMD2, SERPINF1, ADGRL4, CD34, NOL9, EMB, PBK, TBC1D2B, ANAPC2, TUBGCP3, FAM234B, STXBP4, TBL3, PON2, DNAJC10, PDE4B, LZTR1, IFRD2, OAT, PSTPIP1, CDC6, DUSP2, EPS15, TMEM185A, ABCB8, MARCHF6, CENPA, CD84, NOLC1, FTSJ1, ASNS, MCM4, SLC29A1, TMEM129, BTRC, ST8SIA4, RRM2, SLC43A1, STK25, SLC11A2, CD48, ERLIN1, HMBS, CCNB1, PRKCH, ELL2, BUB1B, SLC25A45, CYP20A1, PIK3R2, CIAO3, UBA7, DOK2, BYSL, KAT7, SLC25A21, INTS13, CBFB, GNPDA1, ARHGEF18, ABI1, HPCAL1, CCNE2, SPTBN1, RCOR1, SAMD14, CDCA4, HUS1, LIG1, TBXAS1, SGPP1, SLC25A46, MNS1, MYO1D, IFT140, OTUD6B, PRSS50, CHUK, BTAF1, CENPL, DHFR, COG7, TXNRD2, ARL8B, ABCF3, KIF11, RAD51, SLC18A2, YPEL3, RNASEL, PFKM, WARS1, NUP155, DCAF4, STEAP3, SCARF1, FAAP100, SDSL, ST3GAL6, GBP2, STARD10, TES, PPP6C, NSMAF, PGM1, SNAP23, SSX2IP, NUP107, CELA1, ACAP1, ATG4B, ZKSCAN3, ANXA5, NCEH1, ANXA6, CDCA5, RANBP3, SLC38A5, RMND5A, SNCA, PLEC, ANKLE1, REXO4, FEM1B, DENND2D, CHAMP1, GSR, MRPL37, PPM1H, GORASP1, RPA2, SUN1, GIMAP5, BTK, ATP1B2, TMC6, PHETA2, ATP7B, PKM, BIRC5, SLC35A1, COPS8, PICALM, GCLC, EYA2, EPOR, BCLAF3, JAK3, PIGQ, RTP4, WDR4, MAD2L1, SLC25A38, LANCL2, ABCB10, RAD51AP1, NADK, XRCC5, MFNG, SEH1L, ATG12, CNIH1, MMRN1, PADI4, CMPK2, PUS7, TMEM64, VAV1, ENDOD1, SGTA, RPP40, DOCK2, ACAA2, FAM168B, TBC1D15, ALG9, CORO1A, NSDHL, RFESD, CTSE, NDRG1, MTO1, KLF1, MAPK9, CLPX, NET1, VPS41, BMI1, IFI30, EZR, CCDC137, WDR36, SPC24, MORC3, PRIM1, AFAP1L1, MCM5, RAB31, ASB8, CNN2, VPS26C, CYTH4, TMEM176A, CDCA3, CHMP7, NUP88, CHP1, TNFRSF13B, PTGS1, PCYT2, PCYT1A, NEK9, EXOC3, GOLPH3, IPO4, PLIN3, FBXO5, TBC1D10C, CRIP2, USP8, CISH, CNOT7, KIF20B, ELF4, CITED4, GATM, DHX33, NAE1, PIK3IP1, CALCRL, SACM1L, PPAT, CRNKL1, PACSIN2, ASF1B, SLC14A1, FAM76B, CCNA2, CENPO, TUBGCP5, CACFD1, CLPTM1L, LPCAT3, CAMK1, ATP13A1, UBAP1, AP5M1, PHF10, UAP1, GFM1, ZNF496, ORC5, RASA3, NCAPD2, CYTIP, PTCD3, CHORDC1, SQOR, MYH10, GRINA, PLEK, DDX1, INCENP, USP10, KNSTRN, TPX2, IPO9, TRMT2A, NDEL1, PLAC8, FUCA2, RAB32, PRIM2, PSMD9, UBL4A, MCM3, NPLOC4, LTB, ABITRAM, APOE, GRAMD1A, STX12, VPS35, TMEM168, SLC16A1, ASAH1, HSDL1, PRPS2, C1QTNF12, SCRN3, NUP93, DNPEP, POGLUT1, CYB5R3, ZFP62, TOP2A, HELLS, RPA1, GDF3, RNASE6, SLC71A2, GFI1B, TRIB2

Column: 12864_2022_9020_MOESM3_ESM.xlsx-mHSC-GM-Gene
Genes (916): SLCO3A1, MPL, GTF2H1, METAP1, RAD51AP1, CD69, ARID5A, ERLIN1, ZBTB38, IARS2, NUP85, PTGS1, NUP155, SRM, NAA50, SLC44A2, TNFRSF21, CKAP5, PIK3R1, SLC71A2, UBE2L6, JUN, MAMDC2, FAR1, YBX3, ECT2, ARL11, REXO4, BCL2, F13A1, CREBRF, PAK1, FAM171A1, PADI4, FDFT1, CCNB1, GPR65, PRIM2, AFAP1L1, IARS1, TMEM229B, TXNDC11, RPA1, CD34, TINAGL1, GFI1B, SUSD3, PPAT, PIM2, CCDC50, PRELID3B, E2F4, THSD1, CD74, PHF10, TOMM40, ABL1, SHISA8, AP3S1, PTTG1IP, FLNA, WDR4, NDUFS1, ORC6, CDK18, IRF9, HACD3, LMAN2L, DEF8, ARL6IP6, FES, RMND5A, RAB44, PLEKHO2, MTMR6, RABGGTB, ATP8B4, PLA2G12A, TXNIP, TPM4, GLB1, CTPS1, TSC22D3, ABITRAM, SLC22A3, APOE, KPNA3, IRF7, RGS2, TRPC6, RPAP1, GMFB, STOM, MCM4, ERGIC1, LTB, PGAP4, NCAPG, INPP5B, MICU1, BCAP29, HACD4, NEDD1, TLE2, TSPAN2, GTF2F1, POLR1B, TCP11L2, SLC20A1, NSUN2, GBP7, MTOR, ATP6AP1, ACSS2, ACOX3, LAPTM4B, GCLC, MFSD1, CISH, TFG, NDUFV1, PBX1, ABHD17B, ADSL, KIF11, MGAT1, CSF2RB, AURKB, UBAC1, SLC25A38, BTG2, MYO1F, PDZK1IP1, MYL10, SH3BGRL, OAS3, CERK, RRM1, GOLT1B, CNIH1, EFTUD2, ELOVL5, ANXA3, IPO9, CD53, GMIP, SPIDR, TECPR1, ARHGAP15, AGPS, ANGPT1, INTS13, FCER1G, PPP1R15A, TACC3, EBI3, EAF1, MOB3C, CST7, ITM2A, OSBPL8, NUBP2, PRTN3, MTCH2, LAP3, MEMO1, DNTT, NOP2, ALDOC, ARCN1, LHCGR, CENPF, PSMD1, CTSO, PRMT7, TOPORS, ERCC8, RFC4, ALDH9A1, MPZL1, FTSJ3, PROCR, BIRC5, HARS1, BID, MKI67, MCM7, GANAB, IL21R, SLC16A1, GMCL1, CD44, SORT1, SMC2, RRM2, MPI, PWP2, SLC7A4, TMX4, XPC, CDCA5, XAF1, CYB5R1, PLA2G15, TM6SF1, FBXW11, GRK3, SAMD9L, SLC39A6, COQ8A, KIF13A, ITCH, CDCA8, WDR5, SSH3, TBL3, IL12A, SOCS2, CKAP2L, NEIL3, ABCG2, TSPAN14, EFCC1, OTUD6B, HYOU1, ITIH5, CSAD, PHKB, UBA2, PLAC8, FCHO2, MYO1G, SESN1, TESPA1, EMB, CKAP2, RPTOR, C1RL, JARID2, IRF8, JCHAIN, SNX30, SLBP, SF3B3, PYGM, FLNB, MYO5A, FAM91A1, RPS6KA3, DENND2D, PPM1F, TAB1, GPR160, ARID2, EDEM1, HDGFL3, MLLT3, B3GNT5, ETF1, FSTL1, NDRG1, DDX21, PDE4B, CDC20, CLEC12A, PIK3R2, SLC2A3, ADAM17, TEX10, ADSS1, RAB38, FEM1B, MCM2, PTDSS1, MSMO1, NAPSA, CDC7, GUSB, DHX33, IL27RA, KCTD12, PHF5A, PTPRS, PUS7, NSD2, SPCS3, TOR3A, SLC26A2, MS4A3, TRIM35, ZHX1, ITGAL, CD9, SLCO4A1, ADORA2A, LY9, CHRNB1, URB2, NCAPG2, PSAT1, GATM, HAAO, HK3, CAD, HNRNPLL, EYA2, NUP93, DDX20, HMGB3, TCN2, EPSTI1, CDK1, NAMPT, CDKN1C, ATP1B3, INTS8, CENPK, DOK2, GALNT6, KNSTRN, EEIG2, HDC, RP2, TCF19, MAPKAPK3, NCEH1, SLC37A1, ST8SIA4, HP, KCNK5, IFI44, AKAP8L, ROBO4, LDHB, MORC3, MTO1, GBP3, NAPRT, STAT2, CCNB2, ATF7, CYBC1, LY6S, WDR55, RAD21, GFM1, MFNG, GATA2, NCAPD2, SYK, STRAP, MYCN, TOMM70, GMNN, SULT1A1, TIMP2, VKORC1L1, ADA, ANXA1, CLPTM1L, SDF2L1, VIPR2, CSF1R, NEURL3, PDIA4, OTUD4, IL17RA, PSTPIP1, CKS1B, TIE1, RPRD1B, SLC29A1, ARRDC4, LMO4, TIMCC, ZBTB20, GUCY1A1, SMARCA2, ZFP36, CNRIP1, MDN1, RNF38, USP14, FRRS1, MAD2L1, ABCE1, PCLAF, FASTKD3, STXBP4, RANBP3, PLXDC2, ATP10A, BACE1, RACGAP1, EGR1, TYMS, FIGNL1, NOLC1, F11R, MINDY3, CBX5, RAD51, SELENOP, AHCYL1, CENPA, SLC35A4, RASA4, ENPP5, SGPP1, MAP4K2, ARHGEF18, CBX7, STARD7, MYCT1, MAGED2, IDH3A, APLP2, TMEM97, MTHFD1, CCNE2, ME2, AKNA, SERPINB9, SLA2, XRCC3, VAV3, TSPAN3, TRAP1, PRMT5, ABCB10, PACC1, SLC35E1, TRIM59, MED16, UBE2C, SFXN1, UBA7, STAG2, LCP2, PSMD9, VPS35, PCMTD2, GIMAP5, ESAM, TBC1D10C, SELL, PRODH, CLEC4E, PGLYRP2, CAND2, SATB1, SLC43A3, S100A6, METTL27, JPT2, VSIR, CD68, HJURP, RCOR1, SLC30A5, REL, RASSF4, TENT5A, CUL3, EPB41L4B, MCM3, CDCA7, RCSD1, UMPS, DNAJC5, SNAP23, POLD1, TRIM47, DCPH1, CENPO, LYN, TMEM43, RAB37, SPC24, CTSG, SPPL2B, IGFBP4, WDHD1, TRMT11, NUDCD1, BYSL, GSR, TBC1D2B, KIF22, FGL2, EIF4ENIF1, ANKRD44, RETREG1, USP37, CSF3R, TIMM50, EEF1E1, LIG1, CDC6, MRPL20, NUF2, MLKL, SLA, TMX3, PLPPR3, NCLN, GIMAP6, GNG2, H1-0, NASP, NFAT5, TUBGCP2, KLF6, SNAP47, BTK, PREP, SYNJ1, LONP1, PKIB, IFRD2, GNS, TCIRG1, CTR9, NUP107, POLR2B, CLTC, PNO1, GBP2, CIPC, CDC45, CCL4, NUS1, SYTL1, RUVBL2, MAML3, FAM111A, ELAC2, ACAA2, ACOX1, FUT7, SEC24D, RAB31, CTSL, AZIN1, CENPE, ATAD1, VPS16, LONP2, GOLPH3, MIS12, DNAJC10, DOCK10, MRPL37, CD300A, STT3B, CEP43, SGCE, MAGED1, ABCB8, SCARB1, COPB1, TNPO1, LAX1, ARFGEF2, HDAC2, PEAR1, ORC2, RGCC, UNC93B1, NUDT19, TBXAS1, COLGALT1, SEC23IP, KIF20B, ATAD2, UAP1, POLA2, INO80D, TM7SF3, USP11, NRROS, FBXO5, CS, FCGRT, ANXA5, NCF1, HDAC7, GABBR1, GIMAP1, CERS6, HID1, SH2D5, LY86, XPNPEP1, EMID1, PLD3, ATP13A1, UBL4A, RFC5, ENG, ELMO2, NFAM1, NFKBIA, DHRS3, RCC1, ZMIZ1, DCAF13, CKS2, TGFBR1, POR, TIFAB, ZC3H7A, TEC, CDCA3, CAMK2D, CYFIP2, CTTN, GPRASP1, RPP40, GP9, CCR2, TRMT6, TFR2, GRIA3, HAT1, PBK, PRSS57, ST6GALNAC4, OSBPL1A, COL4A2, ELANE, ART4, HUS1, SLC35B4, PRKCQ, RPS6KA5, EIF3B, MC5R, CALCRL, ZNRF2, CSGALNACT1, PRIM1, ATP6AP2, PRR5, PLAA, SHCBP1, TARS1, MAN2A2, FASTKD2, ATG12, MIEF1, ZDHHC6, BTAF1, E2F8, CDT1, SOAT1, CD48, ADGRG3, MTREX, NDN, ABL2, SLC19A1, PRKCH, MILR1, SLC28A2, EMCN, TMEM176A, SLC18A2, CD52, MAPK1, CSE1L, CDCA4, SPC25, ENTREP3, DPP8, MCM10, MCM5, NKG7, PHF6, UBASH3A, GCNT2, PIDD1, PITPNC1, CD63, PTPN7, NOL9, HCFC1, ELP2, SCARF1, PARVG, TES, ARHGEF39, USP10, OSTM1, NUAK2, PLIN3, SPNS3, STX3, FARSB, SHISA5, ACOT9, ICAM1, KAT7, SEH1L, HSPA1A, LGALS1, TSC22D1, CENPL, RNF4, DUSP1, PPP1CB, RPA2, LSP1, PANX1, BUB1B, GEM, CTSZ, MMRN1, OTULINL, FGGY, PLEK, PFKFB3, ADO, CTC1, SHMT1, CLN5, CHORDC1, CSGALNACT2, DLST, CD274, TBC1D9B, SPNS2, PTGR1, CFP, MOGS, SETD2, ISG20, FLT3, ANXA2, FEM1A, GLIPR2, SNRNP200, LRRC59, FCGR2B, ALAS1, SELENBP1, GPD1L, CTSF, EZR, USP42, DNAJC9, F2R, CERS4, SIRPA, PRC1, TNFRSF13C, DHFR, NDE1, CSTF2, NUP88, INCENP, MTR, ARL8B, PDE4D, DENND1C, HERPUD1, NDRG2, EIF1AD, SPTBN1, API5, GOLIM4, NPLOC4, GEMIN5, RGS19, PECAM1, POLE3, FUCA2, CPA3, TIPIN, WSB1, DNAJC11, EML4, ADK, PSEN1, PIK3IP1, MTMR1, IMMT, MPO, MIS18BP1, FARSA, ATP11C, ALDH18A1, MTMR4, TAF12, LACTB, PSMD6, SGMS1, KCTD20, ASF1B, ITSN1, DNM1L, TOP3B, HELLS, SLC25A46, VAV1, HSPH1, GNG12, CCNA2, THADA, NUDT4, UBR7, PLXNC1, H2AX, DUS1L, TNIP3, CCDC137, ACLY, MCOLN2, ISYNA1, NADK, PTCD3, IL6ST, EIF2B1, ADGRL4, PSME3, MSH6, TGM2, NMD3, UHRF1, NPTN, SVIP, IGSF6, RGS1, RARS1, RANGAP1, RIGI, PSMG2, CBFB, NCAPH, STING1, TK1, TYROBP, SLC31A1, DDX1, RIN3, ZDHHC13, DCK, AP1S2, XRCC6, TMEM33, PATL1, RHOF, IDH1, MBNL3, DDX39A, OBSL1, PCMTD1, THEMIS2, SMPDL3A, MTFR1, DDX60, GGTA1, UTP4, GRINA, TIMM29, TBC1D5, PARP8, YPEL3, SLPI, MECOM, SORL1, DTL, KRT18, BPIFC, WDR43, MUC13, CASP1, CASP4, CASP12, TPX2, HEXA, PRKCD, NUSAP1, TMEM184C, FAM76B, PPP1R9A, PLSCR4, FOXRED1, POLE, CAPG, DOCK11, NDC1, ITPR1, PIP4K2A, CNN3, TMEM50B, GIMAP8, RTEL1, PFKP, ODC1, LPCAT2, PRPS2, PRPF4, EMILIN1, MGAT5, ATRN, PSME4, TOP2A, CD93, RTP4, TUBGCP3, HLF, FLOT2, GNG11, CD82, RBPMS
